Gene lists read by software from the paper's tables and supplementary files (Rummagene). Names were converted to human gene symbols, whatever the organism studied; row order is not kept.

Genes (6): CD81, ZP2, ADGRB1, CD36, ADGRB3, CD9
Column: fcell-09-662032.nxml--Oocyte_receptor
Caption: the tetraspanin superfamily, which participates in cell migration, adhesion, proliferation, differentiation, and signal transduction (**Table 1**)  Summary of oocyte’s receptors involved in mammalian fertilization known to dateZP2CD9CD36CD81Folate receptor 4 (JUNO)BAI1BAI3Tim-4Mer-TK

Paper: PMC8170029
